Paper: PMC12690797
Gene lists read by software from the paper's tables and supplementary files (Rummagene). Names were converted to human gene symbols, whatever the organism studied; row order is not kept.

Column: 12014_2025_Article_9563.nxml-Table_3-Pathway
Genes (22): C1S C2 F13A1 VTN F11 CFI C7 CLU F7 F9 FCN3 CFB CFH F13B MBL2 C3 C6 F5 F12 CFD F10 C9
